Paper: PMC11507192
Source: Rummagene, which extracts columns of genes from supplementary tables. Genes are given as human symbols even where the study used another organism, and not in the table's order.

Column: genes-15-01278.nxml-Table_3-Target
Genes (24): AR, CHRNA2, CHRNA3, CHRNA4, CHRNA7, CHRNA9, CHRNB2, CHRNB4, CIRSR, CYP51A1, EGFR, ERG28, ESR1, ESR2, HDAC1, HDAC2, HDAC3, HSPA5, HSPA8, JAK1, JAK2, KDM1A, PARP1, SIGMAR1

Column: genes-15-01278.nxml-Table_3-Target_1
Genes (25): ADRA1A, ADRA1B, BAZ2A, BRD4, CHRNA1, CHRND, CHRNG, CTSK, CTSL, CYP2C19, CYP2C9, FEN1, HCN1, HCN4, HDAC10, HDAC6, HSD17B7, IMPDH1, IMPDH2, ITGA2B, ITGB3, PARP2, PRKCA, ROCK1, ROCK2
